Gene lists read by software from the paper's tables and supplementary files (Rummagene). Names were converted to human gene symbols, whatever the organism studied; row order is not kept.

Genes (18): ADA, IL13, IL4, PPARG, IL17A, ABCG8, UBE2D2, SDHA, IL10, IL6, RASGRP2, GAPDH, RPLP0, PPARA, FASN, HPRT1, RHOD, ACTB
Column: pone.0040985.s001.docx-0-Gene_symbol
Caption: the different bovine genes were designed using Primer3 software (http://frodo.wi.mit.edu/primer3/) and are listed in **Table S1**  Genes used in the qRT-PCR assay, indicating GeneBank accession number and primer sequences. (DOCX)  Click here for additional data file

Genes (115): IL12RB1, SPINK1, ALB, PIK3C2G, ANO8, DDX51, SLC34A2, DENND1C, H1-3, ACE, CLSTN3, OSBPL7, SH3GL2, SOX13, AKR1C4, RERGL, MLPH, ERP27, SH2D3C, CCL14, PDE6A, PPARA, CPXM1, LRP8, AGMO, IL21R, CYP2B6, OPLAH, FGGY, AQP7, GMPR, BCAT1, PGA5, ACSM3, PLA2G1B, ANKRD31, EXPH5, CNTNAP1, SLC23A1, CD1B, HS3ST1, LRAT, FGG, NTRK3, CYP3A5, MADCAM1, TNFSF15, FBXL2, MCAM, DEFB4A, ARHGAP4, CXCR5, SOX1, NEDD4, MAP4K1, MAP3K6, STARD3NL, UGT2B15, FMO4, ITIH4, SRGAP3, BLK, CHRNE, CDC42EP2, SLC16A13, POLR1C, RASGRP2, H1-2, EFHD1, FASN, CCDC69, RUNDC3B, OTUD7B, RHOD, CD79B, ITGA4, ABCG8, FIBIN, PC, HPGD, CXCL13, SULT2A1, TACSTD2, AIF1L, COL21A1, MS4A1, NHERF2, ANKRD40, PMP22, ABHD4, SLC12A8, SELENOP, NT5E, MYO1G, SLC1A1, HSPH1, TFF2, COBLL1, CIB2, GPRIN3, FSTL3, NOL6, ADAM19, PIEZO1, ENPP1, HGD, SLC31A2, ADA, F13A1, POU2AF1, GNG4, NOS2, SLC17A9, GSDME, SFTA2
Column: pone.0040985.s002.docx-0-Gene_symbol
Caption: level (P<0,05), 140 genes were differentially expressed after infection with a minimum two-fold change (**Table S2**)  Significantly regulated genes in bovine small intestine during a Giardia duodenalis infection. (DOCX)  Click here for additional data file

Paper: PMC3407150
